Paper: PMC6070341
Gene lists read by software from the paper's tables and supplementary files (Rummagene). Names were converted to human gene symbols, whatever the organism studied; row order is not kept.

Column: v1.xml-Table_2-Unnamed_2
Genes (14): IRX4, STEAP4, DIPK1C, MYH6, MYL7, PLA2G7, GRIA3, ACE2, S100A8, ANGPTL7, SFRP4, NPPA, CFTR, COLEC10
